Paper: PMC12627746
Source: Rummagene, which extracts columns of genes from supplementary tables. Genes are given as human symbols even where the study used another organism, and not in the table's order.

Column: 42003_2025_8962_MOESM4_ESM.xlsx-SupplementalData2-Unnamed_1
Genes (549): PREX1 ABCC6 TPGS2 CPNE3 SCX ANTXR2 LARS2 FMC1-LUC7L2 KCTD1 MYT1 REPS2 MAP6D1 CMSS1 APRT NECAB1 CETN2 TMEM38A SLC30A5 RPS6KA2 LBH STK32B CELF2 EMID1 POLE3 CHCHD7 CHD7 BMP6 GALNT13 CLIC4 NME4 ZNF226 IRS1 CHAC2 SLC39A4 TANK RSPH9 ZNF180 PCGF5 KITLG DSN1 METRNL HAUS6 VSNL1 KIFC3 PXDC1 PCDH20 NEUROD1 TLE3 NR4A2 IGFBP3 SEC63 ZNF365 CAMK2N2 NTNG2 KLHL5 ZBTB34 BTG1 RASL11B FAM133A PPIL3 SRGAP3 CRB1 THRA PPIL4 MTERF3 PHACTR1 KCNK1 KATNAL2 SAMD9 AMPH PRKCA BCL6B FGFBP3 ZBTB14 PTPRT TUBB4B CRLF3 CENPF CUX1 TOMM20 KIF16B ZNF273 PTPRK PRR5L STAT4 PACRG SYT13 VPS51 H2BC17 GSTK1 ZC3H12B CDH12 RTTN SAT1 PAICS ZIK1 ULBP3 BCAR1 GABRG1 TRIM59 DIRAS2 PRPSAP1 PSPH CDH3 L3MBTL3 IPO4 RBM24 RACK1 HCN4 SAMD5 ABLIM2 GTF2F2 TMEM163 KLHL9 RAB6B RAB39B EYA1 PTPN13 WDR41 DACH1 RGS11 KCNJ2 SORBS3 LYSMD2 FAM110B TEAD1 CALN1 SDK1 SLIT3 COIL FAM171B DPH5 PGAP3 DOCK3 SLC7A8 TEX9 VRK1 RBKS FOXJ3 VSTM2A MORC2 NGEF TEX30 FRY SMIM19 TSC1 SH3RF1 FAM169A RALGPS1 OR7E24 MYLIP SNAPC1 PPP4R1 TAGLN2 THG1L SVOP FAAH2 NPTX2 MAK16 ANKRD35 ALDH2 ARHGAP31 NIM1K PPA2 LDLRAD3 NAGLU BTN3A3 MPP3 FLOT2 AGFG1 GOLGA1 SMC1A RPL22 WIPI1 EXOSC10 FRAS1 CFAP20DC C3orf70 CDAN1 EML4 MYO16 RPS15 TMX3 FAM162A ZNF93 MT1F ACTA2 MARVELD1 FANCF JAM2 LAYN RHCG CYP26A1 EDNRB ATG3 YWHAE SEC24D SEC24A NPY SEMA6A C2orf15 CHRM3 RCAN2 MED28 SETDB1 EFS TMTC2 PAXIP1 OARD1 TIAM2 FKBP5 BBC3 STK10 DPYSL2 FAM181B SPAG8 SCN4B STX1A COL9A3 NUP37 ZNF432 ZNF195 GLIPR1 TMEM185A CHRNA5 ETV1 CASK BRINP1 MYCL BCAS3 GPR39 ANAPC15 TRAF6 PLEKHO2 EVI5 TET1 FAR2 CAND2 LIN7A TANGO6 PDE1B DKK1 TRAM1L1 FAM53B NCALD PDCD4 SLC32A1 CRY2 KCNE5 RING1 STAU2 H4C12 TMEM91 PTMA BTN3A2 H4C11 DYRK3 SH3GL3 GNAZ ZNF395 INPPL1 GJA4 SELENON HMMR XYLT1 KDM2B ZNF324B TUNAR TMTC4 MAP2K6 CCNT1 LIAS PITPNM2 LAPTM4B CHN1 SNRPD1 ZNF611 PHF21B TAL2 CD248 PHC2 DENND2A ZNF510 GUF1 LIMA1 LRATD2 H2BC10 PPM1J LETMD1 KLF6 ST8SIA1 AFF2 PLPPR1 LYPLA1 EFNA5 DUSP5 SLC27A3 NAAA POLR1D SNRPD2 GALNT2 PAIP2 SENP2 KCNQ5 FRZB SNX29 TMTC1 OLFM3 TCF12 TNFRSF10B ZFPM2 GAA VANGL1 SPSB1 CABYR SLC7A10 FAM241A PRPS1 GTPBP3 SOWAHC DKK3 IGFBPL1 KCNH5 C2CD4C CFAP36 OCIAD1 DYNC1I1 ZDHHC23 DYRK2 SRPRB C6orf52 CPAMD8 CLVS1 ERFE S100A11 TSR2 HS6ST3 CAP2 SCARA3 TRIB1 WDR1 SMARCA2 SFMBT1 ZPR1 OSBPL6 TACC1 SLITRK5 AP2B1 AGRN SERHL2 ZBTB20 ANKRD45 CHST2 CCDC77 GALNT14 ZDHHC11 LDLRAD4 NSF FBXO15 RARRES2 MAD2L1 BTN3A1 ARV1 RAP2B KCNS3 POLR3B COL25A1 RAB13 CITED2 HTRA3 TARS3 CENPN ADAMTS5 SOX11 SCG2 PAOX SRXN1 PCDH11Y RSPH14 CD9 ACSL3 RPS28 SYNGR3 MBOAT1 BHLHE22 BAZ1A ACTL10 MAP4K4 MAN1C1 XPO7 ST3GAL1 CMPK2 LMO1 GPR162 EFHC1 NCEH1 GLG1 PRRG1 CNGA3 IL1RAPL1 CCND2 NMT2 DOCK9 SLITRK4 WASHC5 AMT PRKCB DOK5 TAFA1 TCIRG1 LGALS8 H2BC6 CCER2 FAM241B SAYSD1 GRIK2 HHIPL1 FAM174B DPY19L1 RGCC EPCAM COQ2 WLS ARHGAP19 BTF3 GXYLT1 DNAJC24 KLHL14 HAS3 MYO1B NWD2 C5 ASB13 LRRTM3 RWDD2A LXN DNMT3A ARNT ADAM11 PLEKHB2 DYNLRB2 CAMK2B MTR NYNRIN NOL4 DYDC2 TAF10 PTP4A3 PCDHB2 TMEM125 DLGAP4 ANP32A UXT POLR1H CDCA5 HTRA2 HPS6 PITRM1 FAM107A EPHA3 HOMER1 CCDC85A PDE1A PRKG1 PGAP1 PPP1R16A ATP6V0E2 SAMD13 AMIGO2 PIP4K2A RAB3IP LSP1 TAC1 GLRX SOBP BUB1B CA10 ZNF516 ESRRG ANK1 NACC2 ANXA6 ERBIN CUX2 ASIC2 ARPIN ZMAT4 SASH1 CTBP2 HPDL CCDC184 CCDC25 PTX3 RTKN2 JPT2 PPFIBP1 TMEM132A CCDC28B PLXNA4 COX7B PWWP3A AP4S1 SINHCAF ADGRG5 EMX2 ACTL6A SORBS1 SPICE1 CADM1 GNAO1 TSPO ZNF43 PAM FLRT2 HEY1 TIMM23B INF2 SORCS2 ADAMTS9 TMEM200A CEBPG GLRB TRAF5 GGACT ZNF521 PRKD3 RPS9 CXCL14 SNAPC5 TRIB2 QRFPR RELA NRIP3 UNC13B GPR68 TUBB8B RPL5 RPRM KDM4B STK39 FBXO17 STK24 TECPR1 TRIM9 PRKX AIG1 SHROOM3 CDC42EP4 TMEM44
